Source: Rummagene, which extracts columns of genes from supplementary tables. Genes are given as human symbols even where the study used another organism, and not in the table's order.

Genes (298): ZNF28, KRAS, TSPOAP1, ADARB1, CCDC87, LONP1, MMD, NUDT21, LENG9, NUMBL, RUNDC1, THOP1, PTPN5, LILRB5, SULT1A1, AP3D1, XRRA1, NPEPPS, ANO4, GRIK4, NRXN2, USP7, KLHL13, HSD11B1L, EFNA2, MASTL, MPZL3, LINGO3, DLG3, PFAS, FBXO31, ZNF48, ST13, KCNJ4, RAB6A, DESI1, CBFA2T3, CELF6, CLCN7, TMEM245, KCNK15, MED6, HS6ST2, C19orf73, NF1, HSDL1, TBC1D22A, DOC2B, ABCC8, NPM3, HS6ST3, MMP17, SLC8A3, FXYD7, UPF3B, NOLC1, HAP1, CACUL1, ZNF106, FHIP1B, RNF6, PPIP5K1, INO80C, ARNT2, LCN15, ACTN1, NAGPA, SRRM4, CACNA1B, GSE1, EXOSC1, RNF34, LIG4, SPIN2B, ARSF, LPIN2, ZNF774, RPAIN, UBL4A, PRKCB, NELL2, DYRK1B, TMEM186, CPNE6, DYRK1A, ZNF559-ZNF177, HS3ST4, STARD5, TPM1, BMS1, ANKEF1, SLC9A5, GRAMD1B, CABYR, AP2A1, MGAT5B, CALR, ZSCAN22, KRT86, OCRL, PPP1R13B, SMIM10L2A, PLD6, RIMBP2, TMEM179, CDON, DUS1L, MAGED2, SGSH, IER2, SUGP2, CFAP410, RAD51AP1, ASPDH, CLEC4G, PDCD11, RAB37, PBX4, SPNS2, SLC25A14, ATP2A2, NCR3LG1, CARNMT1, PHLDB3, RGS6, GABARAPL1, SHANK3, GSS, SLC30A4, RANGAP1, GPI, UBE2S, MYO5B, SPIN3, CFAP20, CBX5, KIAA1549L, RRP12, HDAC5, RAD51, ACLY, CDS2, KCNAB3, MED21, PRICKLE1, C11orf71, KRT18, RAB12, PPFIA3, RHOF, GAS6, PMM2, ARSL, MINAR1, SULT2B1, LEO1, CREBL2, SEMA6B, CYP26A1, LRRC49, IGFBP6, MPPED1, ALG11, LIPG, AHNAK2, TOMM40, PARVB, GALR1, USP27X, MINDY3, SLC6A15, MAPK3, SYNDIG1L, ACTR6, DPCD, UBL3, ALKBH5, TFE3, RAB9B, C11orf58, RALBP1, CES5A, TOX2, POLRMT, PTGES3L, BTBD2, GRK2, RIMS4, NLRC3, ELMOD1, ABCC1, ARHGEF9, STMN3, COG1, FHOD3, TRPC6, SLC25A17, NXPH4, PRR36, CACNA1H, NAALAD2, YJEFN3, ZNF267, NOG, SNN, CORO7, TTC9B, PABPC1L2B, ZFP28, BCAT1, TRAP1, PIN1, PLA2G15, ACOT4, INPP5A, CCDC47, GGT7, OLFM1, VMA12, PGAP3, RSL1D1, TMEM38A, SYT12, FAM117A, DLK1, ZNF843, LASP1, ADPRHL1, PISD, PGP, CACNA1F, ACE, DDX54, DISP2, DENND6B, PKP2, PDXDC1, ZCCHC12, FBXL16, MAP2K5, DNAJC5, CCDC32, NOB1, UBE2O, ZC4H2, RASGEF1A, NDN, KCNN4, PWWP2B, XRCC1, METTL15, SORCS3, GSK3A, ZNF544, CLSTN3, EIF1AD, MAGIX, KIRREL2, PPFIA2, PYGB, PRPSAP1, VPS39, CHRNA3, GNAZ, PTCHD1, UBE2D1, LZTS3, EIF4G2, U2AF1, INSYN1, NLE1, DET1, TTC12, DUT, CMAS, PPP1R3E, CA4, LHB, SLC16A8, PEG3, GALR2, DCTN5, BTBD6, WASF3, CSNK2A2, FAM110A, MYBBP1A, GALC, ACAD8, CS, SH3KBP1, SEZ6L, BSCL2, ACVR1B, PLEKHA5, SLC38A6, NOP9, FDX2
Column: elife-70779-fig8-data2.xlsx-Raw_enrichment_results-Unnamed_527
Caption: of the adjusted p-value of each term. See also Figure 8—source data 1 and **Figure 8—source data 2**  Enrichment results of the genes in the consensus module (colored ‘turquoise’)

Genes (294): KPNB1, MTCL1, PGRMC1, ST8SIA1, C16orf95, KIF21A, MAPK8IP3, UPK1A, TMEM25, LIN7B, LONP1, MED6, ALOX15, EPB41L3, SLX4, NUDT10, MLLT1, GRK2, SCARB1, CACNG5, CCKBR, CA12, ZNF835, ZXDB, SPRYD3, CST6, TPX2, ZNF554, WFDC1, PARPBP, CDC50B, RNF43, TTPAL, OCEL1, ANAPC7, NUP50, HSPH1, UBE2I, COPS2, DNAAF9, PPP6R2, FRRS1L, SLC9A6, ACR, MRPL42, MED31, FADS6, KNSTRN, G6PD, NPTXR, LRFN3, CRIP2, TAMALIN, SYP, ZNF48, BCAS3, SUMO3, MIEF2, GNAO1, FLCN, KCNC1, CYGB, INPP5A, CCDC183, STK26, RIMS4, TGFBR3L, ZNF682, PMM2, SLC39A6, EIF1AX, ZNF512B, SNAP25, ZNF556, SLC38A1, SARM1, LRRC36, MBD1, ELOVL3, KDM8, ANO4, LENG9, BMAL2, PPP1R3F, RSPO4, SAMD10, STS, PNMA1, GNG7, BMERB1, DENND6B, RAD23A, KCNJ11, GNG13, SLC2A14, ZNF584, TDRD9, GLB1L3, RNPS1, CARMIL3, ZSWIM4, AARS1, EPS8L1, SLC17A7, EGLN2, UBE2O, PTER, DRICH1, PSMD3, TRIM69, MESP1, CDK8, TMEM184B, DEPDC5, RNF157, PDE1B, MINK1, CIC, KDM2B, CEMIP, GSPT1, KCNH6, OXGR1, GNG3, PDCD2L, HS6ST2, PPME1, ICAM5, TM7SF3, ZNF468, EIF2S3B, EIF2S3, LIAT1, SOHLH1, HSP90AA1, JAG2, GPR19, MYO5B, FGF22, ITGA3, IRS2, PDXK, BIRC2, DGKE, RANGRF, RUNDC1, WDR44, ALG1, TFAM, RAD51, MEX3B, CACNG3, CILP2, LRRC4B, ANGPTL6, RASGRP2, ZNF222, MAPK6, GALNT18, GNPTAB, ADCY9, SULT4A1, CELF4, ZNF749, NYNRIN, KCNA4, THAP10, NDUFA9, TXNDC11, TIMP2, RNF113A, DRD2, CKAP2, LINGO3, DNAJA3, DCAF4, MMS19, PJA1, SLC7A6, CYP1A1, SORCS1, RAB18, TRMT6, RUSF1, LRRC37B, PCBP3, RABGGTA, ARIH1, DCUN1D2, FBXL19, ARMC6, GINS3, GPR12, ZNF778, GALNT16, TBCEL, NPIPB12, GPC3, NCR3LG1, CEP170B, ZDHHC13, NHSL2, ADGRA1, ACLY, CSNK2A2, PLD3, EIF3A, PRR36, TEF, LTBP2, DBP, SCN3B, MYG1, ZNF546, KRT8, GDE1, SPRYD4, AP3D1, SPATA7, MMP24, SNURF, LRRC57, HES7, B3GALT5, ASPHD2, JPH3, NBR1, ULK1, AMER1, ATF5, SHISAL1, ZNF628, NEU3, RPUSD4, ANKRD13D, MMP17, SLC26A11, DDX10, FBXO3, KCNIP2, CLPTM1, RANGAP1, CCDC120, RASL10B, ZNF521, ZNF239, GCHFR, PABPC1L2A, UNC45A, CIT, NLGN4X, PIGT, FGF8, CALHM1, HAPSTR1, VAPA, RITA1, KITLG, RET, RBP4, BCL7A, GSS, SBF1, CHAMP1, TMED3, CADM1, TP53TG3D, R3HDM2, CHP2, ZC3H7B, MAP3K9, NMRK1, TMEM117, TUBB8, KCNG2, SPTBN2, TRO, KRAS, HROB, ZCCHC18, FASN, PWWP3A, DUT, SREBF2, CARM1, ARNT2, LASP1NB, CFAP119, OGFOD1, CHORDC1, ZNF575, TIPE1, ATP6V0A1, GLCE
Column: elife-70779-fig8-data2.xlsx-Raw_enrichment_results-Unnamed_528
Caption: of the adjusted p-value of each term. See also Figure 8—source data 1 and **Figure 8—source data 2**  Enrichment results of the genes in the consensus module (colored ‘turquoise’)

Genes (298): PPP1R1A, LINGO3, PPM1E, NUDT11, KLHL42, SLC66A2, TINCR, P4HA3, MMP24, NBR1, USP12, ZNF93, PRKACA, ZNF223, SAMD10, GSG1L, RHOF, ZNF410, RHOV, BAIAP3, ZC3H12B, PARPBP, HERC1, ATP6V0D1, YWHAB, NAPG, ZNF324B, GRK5, XPNPEP1, STX1B, CBX5, TASP1, SYP, NRGN, PGK1, BCAT1, GALNT8, NUDT4, SETBP1, TEF, RTL6, ZNF845, WASF3, SIRAL2, SYNE4, SLX9, ZKSCAN2, BAHD1, SHANK3, TRAF3, ZNF132, MXRA7, PALM, SERGEF, CDC6, ZNF689, TM7SF3, GNB5, SHANK1, FOXK2, GEMIN4, PLBD2, NPHS1, PRMT1, SAMD14, STS, PRPSAP1, ASPG, SLC25A42, NPM3, UQCC1, CA11, ZNF554, GALK2, AIRE, AMER1, ACOT8, TMUB2, ACR, B3GNT4, MPP7, ACYP1, AMIGO2, PLXDC1, MYH10, GNG7, ZMYM3, BMP2, SIPA1L1, ULK1, MEAK7, ZW10, MBD2, NOP9, MED21, GLS2, ENDOV, SENP8, UNC119, SORD, CPNE7, PGBDF, KNDC1, C17orf107, ASB12, VN1R1, ARMH3, TGFBR3L, SCAF1, CAPRIN1, FAHD1, ICAM5, RTL5, ZMYND11, MEGF8, NLRP2, NPTN, CPNE6, PSMD11, MED9, PHYHIPL, ARCN1, ZNF626, OPRL1, NELL1, ARHGEF7, COASY, ZC3H7B, EPB41L4B, KRABD5, GLTPD2, MOCOS, COL6A1, GCHFR, MLLT1, INHBE, SLC38A1, TVP23B, CANT1, PUS1, NEURL1, DNAJC24, CBX6, AMFR, KLHDC4, ABHD8, ULK3, TFF3, PIGS, KCNT1, HAUS2, PFAS, SRPRA, ATF7IP2, TLNRD1, PLEKHD1, GRIA4, WASHC2C, NR4A1, YIPF2, ZNF30, MANSC1, SLC2A3, CDKN1B, SMPD3, GLB1L2, KRT18, GPN3, SPTBN4, APBB1, KCTD2, C20orf202, TNFRSF13C, HAPSTR1, PAK3, VPS33B, ZNF667, SC5D, GATD3, STXBP6, TEDC1, CCDC47, SLC25A23, TMEM200C, PPP1R12C, TTC9C, HPRT1, APC2, ZPR1, MAZ, CORO7, ZNF77, TPBGL, JAG2, PSD, GAL3ST3, SNAPC2, GABRB3, CYP2A7, RASGEF1A, ZNF181, PGRMC1, MTHFD1, ARL2BP, SUGT1, FBXO31, ZFYVE1, TTC9B, METTL22, ADGRA1, ATRN, TM9SF4, PNPO, NTN4, HCCS, RABL6, PABIR2, TLK2, MINAR1, CSNK1G1, YWHAH, ZGLP1, ZNF57, PNPLA5, LGI1, SHISA9, ZC3H7A, GAS6, IKBKG, CACNA1F, NDRG4, ZNF749, CEMIP, DCAF12L2, NUDT14, EFL1, C17orf100, BICDL1, TBC1D10C, LANCL3, OSTF1, CACNA1H, TOP6BL, ZNF180, COPS2, SPIN2B, TDP1, REXO5, B3GLCT, MESP2, KREMEN1, SLC25A41, AKAP1, ZNF473, TRAP1, ST3GAL2, KCNJ4, C2CD5, SIK2, ANKRD2, FGF13, ABCA3, ANKRD13D, RAP2A, NACC1, MEI1, SEPTIN6, VSTM5, CYGB, KCNJ11, MAPK8IP2, FBXL19, CDIP1, MAP4K2, LRRC49, NUDT10, KCTD1, CNKSR2, IGFBP6, SLC2A13, VPREB3, CSNK2A3, ZNF385C, C1QL3, RIOX1, MBD1, BRI3BP, VPS35, ARL4D, PPP1R37, PARP2, PVR, ABCC8, NT5DC3, PSMD12, PPFIA3, SERINC3, ASMTL
Column: elife-70779-fig8-data2.xlsx-Raw_enrichment_results-Unnamed_529
Caption: of the adjusted p-value of each term. See also Figure 8—source data 1 and **Figure 8—source data 2**  Enrichment results of the genes in the consensus module (colored ‘turquoise’)

Genes (298): FAM216A, VPS18, RCN1, AGAP4, FAM234B, MEIOB, PTPN3, TOMM34, GABRA5, RETREG3, MYADM, NUDT11, ZNF267, LOC102724594, B3GNT4, TMX4, DCAF11, PABIR2, KNDC1, MAGED1, NUDT14, GPR12, ARSG, TUBGCP2, TEF, PTCHD1, LTBP4, HACD1, ZNF549, TLE6, CCDC177, CD276, KLHL33, MACROD2, NYNRIN, NUDT21, ZNF324B, GLOD4, PTHLH, WAC, ZNF626, GRB2, CIAPIN1, CDK5R1, KLK7, JOSD1, FDX2, CRTAM, ZFP90, FHOD3, ATP1A3, FXYD7, KCNIP2, CPT1C, TMPRSS9, PANX1, TLNRD1, HSP90B1, GALNT9, ANO5, CBX7, AMDHD1, RIOX1, ESYT1, DESI1, PUS1, PRRT2, CLCN4, PDCD7, KIRREL2, CTU2, SLC2A11, CCL3, AJM1, CHAMP1, NPIPA7, TIMM29, TRPC5, PLPPR3, TMEM179, TRIM3, DIAPH2, SPIRE2, CTCF, THAP10, RSL1D1, CITED1, ZGLP1, USP47, KCNH4, ARK2C, FAM222B, ASGR1, INPP5F, ARL4D, KCNC1, TMEM186, NKPD1, RAD51, ZBTB25, RPP25, HS3ST4, DDA1, CCDC6, FTCD, CACNB1, ZNF551, ORC6, MGRN1, MARS1, SLC17A7, WDR7, KCNC3, SACK1G, CDIP1, LDHC, KDM8, FXYD2, ARMC7, CCNDBP1, ACOT4, PIF1, GAS7, RAI1, RASL10A, SNPH, FBXL15, MYO5A, PLCXD1, PRMT1, PITPNM1, PKNOX2, JPH3, ZFP28, MOSPD1, PDHX, ARIH1, TOMM40, ASMT, PRR15L, CYB561, MORN4, PARN, BORCS5, KIF3B, FUT1, GRK2, NUMBL, RNF43, ZNF239, PLK5, MSANTD4, AMIGO2, GALK2, ZC4H2, SPRING1, FOXRED1, UQCC1, AMN, CTXN1, TXNRD1, RHOV, ARHGEF9, ASB12, CAMSAP1, AACS, TMLHE, TVP23A, WDR4, GTSE1, SYN3, SLC35G1, TUBB4A, RDH13, RAB40B, CHRDL2, MRPL42, STX1B, KCNK15, UNKL, CACNA1F, NOVA1, NIPA2, BAIAP2, ZNF668, B3GAT1, VAC14, HAPLN4, SREBF2, GDPD1, PDE1B, FOXJ2, BMAL2, VPS33A, GNAL, PPP1CA, KRAS, SEPTIN6, RGS6, TMEM223, SHANK3, FRY, GDPGP1, PRPS2, KRT86, ABCC8, ACR, TMEM106C, DIP2C, ADGRL1, PNPLA3, SPRYD3, ZNF285, PIGS, RASL11A, SBK1, CFAP410, ALKBH6, CDH8, SLC25A23, CNMD, CALCOCO1, OPRL1, NUP50, RNF113A, LDAF1, MPP2, CLEC16A, DDX6, DUOX2, DRD2, SLITRK4, PPP1R9B, ZNF575, RFK, DIRAS1, PPP2R5B, SLC27A2, BTBD6, CADM1, ZFP3, ZDHHC22, PSPN, FAM161B, MBD2, KLHL35, RBFOX3, PSMC1, CPEB1, CFAP119, ARNT2, NT5DC3, CDH2, USP27X, HPS6, SMNDC1, SYT12, ZNF77, JMJD6, SYT5, CORO7, RGS9, CCNF, LRRK2, PTGES3, TEX29, ZNF430, RANGRF, STN1, ZNF57, ADARB1, GRIN2A, MINK1, HSD11B1L, SEPTIN3, PVR, IPO5, TPSB2, ATXN7L3, EPX, KIAA0513, ARHGAP28, IER2, SPAG4, KCNA1, ZBTB45, ZMYM3, SV2B, XK, RBFA, RAB35, NONO, SF3B2, HAP1, MEX3B, STK26, ZSWIM3, ADISSP
Column: elife-70779-fig8-data2.xlsx-Raw_enrichment_results-Unnamed_530
Caption: of the adjusted p-value of each term. See also Figure 8—source data 1 and **Figure 8—source data 2**  Enrichment results of the genes in the consensus module (colored ‘turquoise’)

Genes (292): PPTC7, TEDC2, PACS1, CTSA, SLC37A4, KDM8, EID3, ZNF430, NRSN2, THOP1, BTBD6, DKK3, CACNB2, TBC1D22A, SCAMP5, FLRT3, UPF3B, CHIC1, TIRAP, CNTN1, GPR68, EVPL, CREBL2, SMIM17, CBX8, RAB3D, KBTBD3, PPP1R12C, C10orf95, UBE2I, FBXW5, GALNT9, DNMT3B, LRFN3, RNF41, FAM156A, ST8SIA3, FANCF, TBC1D10C, SHISAL1, GABPB1, EFL1, LARP4B, GSPT1, HDIP1, AR, BBS4, TRPM2, MPPE1, ZNF324, TOM1, HS6ST2, GLT8D2, CABIN1, ZPR1, IPO4, AP3B2, DEDD2, ADPRHL1, SLC25A41, TMTC1, ABCB9, CYP2A7, PPP6R1, GRK2, MFSD11, TRAPPC2, SCAF1, CACNA1A, NIPSNAP1, PIP4P1, MTMR4, YPEL2, AKAP5, PDZD9, AP2A1, PCDH19, FXYD6, FLT3, CEMIP, ACOT4, PPRC1, IGFBP6, FLOT2, NOMO1, VPS18, NEURL4, TNFRSF13C, CARMIL2, NALF2, B4GALT6, CDT1, SLK, MYH10, CLPTM1, ZNF365, FGF13, KIF5A, ZNF681, PKNOX1, ST8SIA5, TLL2, LSM12, TMEM132C, EIF5, CACNG5, IQSEC3, ARPP19, CILP, ASIC2, DUSP5, KLK10, ZNF154, TSPOAP1, SREBF2, TLE5, TUBGCP5, COCH, LOC102724594, POLR2C, STARD5, NTN4, PARP2, MTFMT, AFF2, DESI1, NBEA, MSL3, WDR7, KRT81, SPAG4, PITPNM3, LHB, RNFT2, NPHS1, ELAVL1, DTWD1, ACOT9, PBX4, MGRN1, CALY, RTL5, ADNP2, SDR9C7, XRRA1, FAM90A1, PCDH8, GPRIN2, ECPAS, ZIK1, ARFIP2, GSG1L, RMI2, JHY, TSPAN7, NPIPA9, ATP6V0A1, SIRT4, CDH3, KCNC1, CBX5, PANX2, ANKRD13D, PLCB1, WASHC2C, RTL8B, ELK3, TACC2, YWHAB, FKBP1A, ACE, MAP1S, ZNF668, COQ6, CDCA5, TUBGCP2, PTPRM, ZW10, FAM174B, TUBG1, COG1, KISS1R, TMEM255A, PCBP3, ARMH3, DENR, MLLT1, CLIP3, RRP7A, DNAL4, TOM1L2, PI4K2A, SPTY2D1, ZNF774, TNFSF9, SYNGR1, IL17RA, KCNA5, PRKCG, RBM11, CLCN7, UPK1A, CEP170B, DNAJA3, KLHDC4, PARP6, CLEC16A, PDE4A, CCDC7, OGFOD1, ASPDH, STAC2, SHROOM2, GNG7, EIF3C, PRSS8, USP12, STXBP6, WDR74, TBCD, REXO1, TMEM106C, B9D1, GPR83, INSYN1, COL2A1, XRCC1, SEZ6L2, HSP90B1, GRIN2B, TCP11L1, EGLN2, PHLPP2, CELF4, STT3A, TLE6, ATF7IP2, PMM2, GDPD5, MPP2, FJX1, TCF25, RBM12, TOMM40, PIGT, SCO1, KLHL10, ACACA, KLHL42, TUBB4A, XYLT2, BEAN1, SLX9, RUNDC3A, CHMP1B, PPP1R1A, TM7SF3, GLYR1, GCNT1, UBE2Z, BLOC1S3, CHAC1, WDR44, FSCN2, GCHFR, MAGED4B, CRIP2, SHF, CDC25B, AKAP8, MRM3, PLCXD1, MXRA7, GSE1, AMER1, FDX2, SLC8A3, DCAF4, ZSCAN29, ZNF410, SERGEF, POLE, STK24, TMEM250, GABRG3, C17orf107, SPRY3, NTHL1, MOSPD1, ACY3, TMEM63C, ARSL
Column: elife-70779-fig8-data2.xlsx-Raw_enrichment_results-Unnamed_531
Caption: of the adjusted p-value of each term. See also Figure 8—source data 1 and **Figure 8—source data 2**  Enrichment results of the genes in the consensus module (colored ‘turquoise’)

Genes (292): MEX3B, HSPA8, CDKN1B, BRSK1, DLGAP4, CACNG4, MAN1B1, MGAT5B, ZNF335, NOLC1, MTMR4, NOPCHAP1, RASD2, LRRC4C, TMEM132E, CDT1, SLC47A1, PACSIN2, IGSF22, PRUNE2, CLTC, FAM161B, KRT8, BOLA2, AVPI1, CASK, CHP1, MGAT3, CRIP2, VPS51, FXYD2, ZFYVE1, KCNN1, FBXW8, C1GALT1C1, PEG3, DCUN1D2, TNFSF9, C11orf71, DIRAS1, GAREM1, LIN52, CTIF, PRSS8, SIRPA, GSG1L, TUBGCP4, SLC25A23, ZFY, ESYT1, CA7, GLT1D1, GDE1, WFDC2, CCDC88C, CALCOCO1, MED21, RETREG3, TEDC1, DRG2, SYNE4, KCNC3, KLF16, SYT15, PITPNM2, PPP1R37, PGAM5, BAIAP3, TADA2A, COL2A1, WDR37, GSK3A, ZNF653, ZNF587B, CAMTA2, PRSS36, ARHGDIA, STRN3, CBARP, SERGEF, TM9SF2, PDXDC1, SNAP25, ST8SIA3, LRFN3, MYZAP, TAFA5, C16orf95, G6PC3, EGR2, CCNY, PROSER3, CACNA1G, TM9SF3, RNF113A, MPPE1, HOMER2, ZNF219, BMAL1, NECAB3, SVIP, HACD3, COCH, KLC2, LDHC, NDN, POLR2A, LYSMD2, TUBA8, GAS7, CS, RTN3, CACNG8, CMTM4, ZCCHC12, IRGQ, CPEB1, RRP1B, H4C16, RHOV, TOMM34, POLE, HYOU1, PANK2, OLFM4, GFOD2, SLC30A4, NRIP1, SUMO3, FBXL20, KCTD2, ADPRM, SYT5, HPS6, SBK1, TANGO6, CLPTM1, RBM20, AHNAK2, CELF5, CRB3, EEF2K, PDE1B, GPRIN2, NGB, MAGEH1, NEU3, RABGGTA, ZNF14, GSTO2, TAC3, ATP6V0A1, PLEKHA1, RNF157, SHISA9, B9D2, MTUS2, ATF5, TMEM185A, CAMSAP3, PPP1CA, MC1R, CELF6, NPTXR, JMJD6, ZNF554, TRMT61A, KIRREL3, MAB21L1, TLNRD1, GPC3, TK1, PFKM, ANKRD13D, FAM171A2, GLYR1, NEDD4L, SEC16A, FRMPD4, RBM11, M6PR, QTGAL, CDKN2D, CSTF3, FBXO22, CLCN4, RASL11A, TNFRSF13C, DNAJC25, TXNRD1, ZCCHC3, PKD1, VAMP1, PDE4A, ISLR2, NAGPA, NF2, ARSF, PHOSPHO1, CITED1, DLG3, NUP93, CAPRIN2, TLE5, ADAMTS10, RLIM, PNMA1, RAB12, PDCD7, AASDHPPT, SLC9A6, AP1S2, RUSF1, NLGN4X, DENND6B, ARHGEF25, SKIDA1, RTL8C, IDS, PCSK2, TRIB3, RCCD1, SPRN, TIMM10B, SNN, MED6, VSTM2B, PJA1, SLC27A2, CBX4, SMG8, ENTREP2, PRMT1, PRKACA, MAP6, C19orf73, GPRASP1, PITPNM1, KCTD13, TSPYL2, ARK2C, SCN4B, KIAA0753, SEPTIN3, GAL, CUX2, ZNF821, TRIM72, PTHLH, CEP76, ERC1, RAB15, DOK4, TBC1D24, AMDHD1, LRRC28, WIZ, ADARB1, GATC, CDK17, NETO2, KCNH6, PPHLN1, CBFA2T3, C2CD4C, PIWIL4, ASB12, CCDC62, SLC68A1, CCR10, RBM12, HAPSTR1, KLHL33, IGLON5, SEZ6, ZNF382, MAPK8IP3, MARK4, ASMT, HYLS1, PCNT, MAP1A, ZNF154, TIMM22, LANCL3, HCN4, RMI2, RTL6, CDIP1, LRRC4B, GPR173, SGSM1
Column: elife-70779-fig8-data2.xlsx-Raw_enrichment_results-Unnamed_532
Caption: of the adjusted p-value of each term. See also Figure 8—source data 1 and **Figure 8—source data 2**  Enrichment results of the genes in the consensus module (colored ‘turquoise’)

Genes (296): GIT1, HDAC5, DGAT2, ZNF248, THAP11, ZNF215, SENP3, CPNE7, BFSP1, WNT5B, SMIM45, ELOVL3, PRPS2, PSMD12, PPRC1, KRABD5, PVALB, DCLK1, STRN3, C1GALT1C1, ZNF843, NAB2, SEPTIN3, CD276, DMXL2, NRBF2, C12orf75, WNK3, CHP1, CA4, TBC1D10C, HSFX1, PRSS36, NKPD1, LDHC, FBXO21, CNIH2, ZNF845, TUBB3, MAZ, DENND5B, GRIK5, USP22, MAP2K4, RORA, ITPKA, PABPC1L2B, ZNF223, TRIB3, GPHN, ELK3, CASKIN1, CA7, TMEM132D, SRXN1, TEDC1, THUMPD1, NEXMIF, FXYD6, ANKRD52, RTF1, COQ6, ABR, CBX6, SORCS3, LTBP2, ATF5, GAL, CDR2, PPM1E, NRIP1, SESN3, ZNF556, XK, PPP1CA, PYDC1, KCNS1, RIOX1, ZNF830, CSNK1G2, NOP9, TPBGL, SBNO1, CYP2E1, MRTFB, N4BP1, FAM234B, GDPD1, CTXN2, ADGRL1, TUBB4A, ATP6V0C, ZNF410, EFL1, MAGEE1, CA10, HROB, CCDC47, ZNF814, PIP4P1, KCNC3, NUP50, ZC3H7A, DDX25, SEH1L, PSMD7, BBIP1, ACTR1A, PPP1R37, MAST3, ZNF772, METTL22, GAS6, GARIN5A, VPS11, SPRYD4, IL11, SLC7A1, CYGB, C19orf12, RALBP1, MFSD11, FZR1, VPS13A, PPP6R2, CADM1, PTPN20, SCO1, MYO5B, SLC12A5, SLX9, CAMSAP3, ANKLE2, RNF24, SHROOM2, EID3, NDRG3, AFG3L2, ASB8, LDOC1, MEIOC, ZNF585A, RNF215, GRP, MAP1LC3A, ALKBH5, IFFO1, CLMP, TESMIN, TMOD2, JAG2, DIPK1B, THOP1, PPIP5K1, ZNF441, EIF3C, KRT18, STARD5, ZFYVE27, KCNJ1, FAHD1, TUBG1, GRIN1, POLR1G, NHSL2, GNG10, ST8SIA5, KRABD4, AP1M1, CCDC34, MAP2K1, MN1, HAS3, CYP1A1, FLT3, TMEM185A, CIC, KLK5, DOC2A, GPRASP2, RAB2B, RRAD, HPRT1, GNA11, PCBP3, RRN3, ARSL, ZMYM3, VPS33B, MYADML2, ZNF778, TMEM266, ALG1, TIMP2, CBX5, CDKN2D, MBOAT7, PGAP3, GPR179, KATNB1, BAG5, MGRN1, SMIM10L2B, SPTY2D1, PHF20, ZNHIT2, SCN2B, BTBD1, COPB1, PCDH20, SYT15, SYCE1, GABARAPL1, TM2D3, RRP7A, TASP1, EFNA2, H2AJ, GUCY1A2, USP25, SNURF, NALF2, COMMD3, LRFN3, GRIN2A, SHC2, MSL3, ARL2BP, SBK1, ASXL3, ATP1A3, LOC122526780, ABCB9, ZSCAN22, SYAP1, NF1, PDXK, ANKS1B, ARMC7, NXPH3, ZNF93, SLIT1, TK1, PCCA, NSMCE3, STK35, PRR36, PTPN5, IL17RA, TTLL1, TMED8, SPIN3, PFKP, CNTNAP1, ITFG1, GRIA3, CCDC91, CKMT1B, NKRF, PRICKLE1, TBC1D16, SNN, PANX2, FBXO3, FGD1, PIN1, COASY, LPIN2, BMAL2, PPP1R1A, CABP1, CLIP3, AP3B2, JPH3, UNKL, MIEF1, FAM24B, PGAM5, TMEM191B, HSD17B12, PPFIA3, SPINDOC, CARM1, NDN, ARIH1, ZFP3, TMTC1, TTC9, AP4S1, IQSEC2, STS, ACOT8, HECTD4, ZNF628, HACD3, TRIP11
Column: elife-70779-fig8-data2.xlsx-Raw_enrichment_results-Unnamed_533
Caption: of the adjusted p-value of each term. See also Figure 8—source data 1 and **Figure 8—source data 2**  Enrichment results of the genes in the consensus module (colored ‘turquoise’)

Genes (298): SCN3B, PSMD3, LENG9, PRR36, NHSL2, C2CD2L, PIK3R2, GLS2, CAPRIN2, TUBG2, SIRAL2, TXNDC11, SPOP, CHAMP1, WNT11, HS3ST2, CDK17, TPM1, ZNF574, UBL3, LDOC1, EPB41L1, ATRX, TESMIN, MACROD2, TOM1L1, CDH22, PHKB, DLG3, CRK, MEGF8, NUDT14, SPTY2D1, TIMP2, METTL2A, LDAF1, DACH1, DDX55, TM6SF1, KCTD17, PRRT2, MGAT5B, CCNE1, PIGT, SKA1, HDHD2, MIP, SYNE4, AP4S1, NKPD1, CEP76, STS, CD82, GABRB3, SEC23B, HEATR3, GLYR1, TMUB2, PABPC1L2A, TNFSF9, SPRYD3, PGAP6, BMERB1, TRIM72, TUB, ELMOD1, FOSB, VSTM2L, ANGPTL6, PITPNB, ZNF66, TLCD3B, ZDHHC13, METTL15, CIAPIN1, PCNT, KRABD5, PITRM1, MADCAM1, GATD3, SLC7A1, LGMN, KLK10, MEX3B, RTL8B, HROB, CNTN5, BLTP3B, RRP7A, AREL1, ARSG, SIPA1L3, SGSH, ZNF57, MED31, NXPH4, SPATA2L, LRRTM3, SYCE1, NCAM2, MAP3K9, ADARB1, ADRA1D, NUP88, WBP11, PTMS, NOS1, BOLA2, ESYT1, ZNF267, RBBP7, UBE2S, CCDC184, SLC9A5, KLHL42, KCNJ12, STXBP6, CLCN7, MAPRE2, NOLC1, ZNF584, GBF1, SLITRK4, EDC4, RSL1D1, YPEL2, TPCN2, CALCA, SCRT2, ZPR1, VPS39, RNF152, TMEM25, ARHGAP44, SHOC2, SFXN2, DCAF12L2, SPIN2B, ZNF219, SYT15B, TGFBR3L, ESCO1, ADSL, MYADM, PITPNM2, RRAD, CCDC106, KLHL35, SULT1A2, TMEM117, ERCC2, RTL5, LCN15, GOLGA8H, ZNF711, STOML1, SEC14L4, LYSMD2, DDX3Y, GSPT1, BBS4, TUBGCP5, CBX7, DEF8, VAPA, PTPN5, LIG3, CAPN1, MMP17, DENND6B, EIF2S1, TMEM186, MXRA7, PITPNM1, SAMD15, ZWILCH, PPP1R1A, YIPF2, ACOT4, ALOXE3, SRP54, CDON, NUAK1, ZNF416, SBF1, NOPCHAP1, ZNF25, EPOP, PRRG3, RNF157, RIC8A, STRC, FAR2, MPHOSPH8, KLHDC4, SORCS1, MCAT, FAM161B, GLRA2, RBFOX1, TTLL12, SHFL, TP53AIP1, APC2, CHTF8, EPS15L1, LRRC37B, PTF1A, ZNF69, MC4R, SNURF, ITPKA, AKAIN1, SV2B, DNAJA4, MIEF2, XIAP, MATK, ZNF554, MAP2K1, AMN1, BTBD2, FBXL14, GGT7, NALCN, UNC119B, TBC1D10C, DYNLT3, PARN, CSNK2A1, MARK2, ADAM11, GLG1, B4GAT1, CPEB1, PPP1R13B, MLST8, LTK, ZNF382, GRIN2B, USP25, ZNF235, MARK4, SEPTIN6, FRMPD4, ANKLE2, TRIM37, CANT1, C10orf88, RNF208, PTPN20, CCR10, PTGES3L, UGCG, LIN52, SLC1A6, FRAT1, ZNF473, ADPRM, HCCS, CPNE7, RPH3A, SLC9A7, TOX4, SCN4B, NOTUM, ZSWIM3, USP51, WDR76, SFRP5, SCN4A, ASPDH, PIP5K1C, TMC2, TLE4, LMAN1L, DGCR2, USB1, B4GALNT1, CD99L2, DUT, GPRASP3, FGD1, ZSCAN1, GARIN5A, TMEM121B, CLEC16A, MEIOB, SOHLH2, SLC17A7, SLC41A2, LEO1, HOMER2, RUSF1, EIF2S3B, PDPK1, CAPRIN1, FZR1
Column: elife-70779-fig8-data2.xlsx-Raw_enrichment_results-Unnamed_534
Caption: of the adjusted p-value of each term. See also Figure 8—source data 1 and **Figure 8—source data 2**  Enrichment results of the genes in the consensus module (colored ‘turquoise’)

Genes (300): GNRH2, SPRYD4, CTXN1, SPINT2, RPAP1, TIGD3, BCL2L10, NPIPB12, RNF41, POLRMT, GSPT1, SYNGR3, PRPS2, SYT15B, TNFRSF11A, AAGAB, RIC8A, NCAM2, MARCHF9, ULK1, FLRT3, SLC16A2, ANGPTL6, ALKBH1, LRTM2, SUSD1, DPF1, GABRA3, SLC35F2, RIC3, ZNF77, AFF2, C17orf100, ANO1, TMUB2, TOX3, POLR3B, NOMO3, RPUSD4, SEC14L6, FXYD6, PTHLH, GABRB3, CNTNAP1, HSPH1, CACNG8, WFDC2, KSR2, SIRT3, ZNF324, ZNF106, PGK1, BICD1, BTBD1, PITPNM1, MAPK8IP3, SPIRE2, RTL8C, C12orf75, ELAC2, TRIM69, RHOT1, OTUB1, ZGLP1, MTRFR, TDRD9, C15orf61, SSTR3, TGFBR3L, GABRA5, ZNF57, MAGED2, RAB3A, DCAF12L2, UTP4, MPHOSPH8, ELAVL1, MPZL3, RNMT, SIAE, NUAK1, METTL22, DDX54, IGLON5, ZFR2, RNF152, REPS2, EEF2K, CTIF, ZMYM3, RBFOX3, TTLL12, FRMD3, ALKBH6, RMC1, BTBD6, MANSC1, INHBC, SACK1G, CFAP410, CNFN, SLC9A5, ZNF33A, DTWD1, SLC26A11, ZNF563, LRRC4B, GABRQ, MPPED1, SSTR2, TTC5, MSL1, RAB40C, COQ6, CKMT1A, PGS1, ZXDB, NEFH, KANSL2, SBF1, HCN4, PARPBP, APAF1, N4BP1, CCDC92, PDXDC1, MAPK3, POLR1G, ZNF551, KCNC3, SLC12A5, ZG16B, REM2, ITGA3, SLC32A1, CLTCL1, NDN, CCDC106, MBD2, ZNF714, RERG, SYNGR1, MEGF8, SLC43A2, XPNPEP1, CITED1, NLRP2, ISLR2, H4C16, RGS6, ZC3H7A, ATOH7, INSC, TIMM29, PNMA1, EPB41L3, SULT1A1, SLC35E1, SPATA2L, MAPK8IP2, CS, OPA3, ZNRF1, PRNP, BLOC1S3, NELL2, PSMD11, MCOLN1, DDX28, RSPO4, MZT1, NELL1, HINFP, THNSL1, PLK5, ZNF233, RPAIN, IDS, MAPK6, TLK2, BEX1, TMEM191B, PRDM10, RAD51D, NOVA1, ACY3, FAM110A, RMI2, PCDH19, UBL3, CTU2, TSPAN7, SUPT16H, CYSRT1, ACYP1, AKAP8, CPLX3, LRRC36, MSL3, FRMPD4, CCNA1, DEDD2, PTGES3, USP11, RNPS1, PMM2, USP31, IGFBP6, NAGPA, CYGB, ADRA2A, RGS9, GSS, DENND5B, DUS1L, ST13, NAA20, HLF, MATK, IL17RA, CBX8, SMARCA1, TMEM229B, UNC119, SEZ6L2, FGF14, ZSCAN18, ARCN1, ZNF829, QPCTL, RAI2, PCBP3, TMPRSS9, CERK, DLGAP4, TSHZ3, ZNF267, RUNDC1, CCDC183, GOLGA7B, LRRC28, MAPK8, PSD, TMTC1, INSM2, FRAT2, AP2A1, GVQW3, EFL1, PDHX, TRPC6, UTY, MFSD12, SHISA9, CRABP1, GNAL, KCNA4, AKR1E2, LTK, HES7, SYNDIG1L, CLCN4, POLR2C, IGHMBP2, IGSF22, MAP6, SLC29A2, ZDHHC13, LYLDT1, EPN1, CHRNA7, CHGA, SLC5A2, PABPC1L2A, P3H3, TP53TG3D, TSPAN18, GRIK1, GDPD1, ARHGAP44, ZSCAN2, MFSD11, TP53RK, PACSIN2, ATXN7L3, ACBD4, KRABD5, AS3MT, C1GALT1C1, AP3B2, DHX40, SKA3, ASPDH, SPPL3, ELOVL3, MMP15, PSTK, SLC39A6, PDCD7, PIP4K2B
Column: elife-70779-fig8-data2.xlsx-Raw_enrichment_results-Unnamed_535
Caption: of the adjusted p-value of each term. See also Figure 8—source data 1 and **Figure 8—source data 2**  Enrichment results of the genes in the consensus module (colored ‘turquoise’)

Genes (295): IDS, RSPO4, RFC5, ERCC6, GRIA3, ZNF41, ACOT8, DGCR6, CBLN1, SIRT3, POLR3E, KLF5, MXRA7, ZNF875, CATSPERG, PTPRO, MOAP1, DOC2A, CDT1, CDK5R1, RPTOR, SLC23A2, RLIM, DIRAS1, TESMIN, FGF9, PTGES3, MOCOS, CHMP1B, SHISA9, PRR36, ZFP1, PTPN5, RHBDL3, YPEL2, DYM, CDH22, SMNDC1, CEP126, CACNA1C, PHLDB3, FJX1, KATNB1, CAPN5, CANT1, ZNF528, AP1S2, ANO1, NONO, SSBP4, PRIM1, CYB561, CHRNA3, WDR7, CHP2, AMN1, RPAP1, C12orf43, ACTR5, TRO, AVP, APOOL, B3GLCT, ANKRD52, CHST15, GLS2, PARP2, LMO1, SNN, CYP1A1, VTI1A, SULF2, TMTC1, ESRP2, GARIN5A, PFAS, SMARCA4, CFAP20, CCDC91, GNB5, EFNB2, HSD11B2, TERF2, KRTAP5-7, LRRC36, TAFA5, DHPS, ZNF48, ESRRB, ASPG, ZNF267, MYG1, ZNF529, RUSF1, FBXL15, VAT1, MBOAT7, FLRT1, LIN52, ELAC2, PCSK2, BMERB1, FDX2, DNM1L, SCML2, TMEM74B, ELFN2, SLC25A16, DOK6, MGAT5B, HACD3, C15orf61, LRRC4B, TJP3, SLC25A15, CACNG5, KANSL2, GPR158, USP51, ZCCHC3, NELL1, NPAS4, FOSB, ZNF584, CFAP61, MAP2K5, HEXIM1, SPINT2, ELAVL1, SNAPC2, SEPTIN5, TLE5, ACR, GIT1, ZNF180, TMEM185A, GNB3, NDRG3, SRPRA, GABRG3, MAPK8, ZNF575, FRMPD4, RAB37, POLR3B, CAPRIN2, ACY3, ENDOV, ALG1, OCRL, GSK3A, ABCA3, COCH, GABRB3, DMXL2, ZNF410, ARL14EP, ZNF106, TLE6, ABCG4, PDK2, TUBB4B, FAHD1, CRIP2, PRPS2, ADAMTS10, MMD, GNAO1, RRP12, ZSCAN5B, UBQLN1, ATXN7L3, PTGES3L, DDX10, BCL2L10, USP7, CYP27B1, NRGN, TIAM1, C11orf58, REXO1, DGAT2, HAPSTR1, EIF3C, NUAK1, DDX6, CACNB3, FGF22, MPPED1, CLTC, SLC35E4, RHBDL1, ULK3, RAI2, RBM23, KCNC3, DMWD, MARK4, PNMA6A, CNNM2, ZNF592, H2AJ, INIP, ZNF587B, TTC36, SCN4B, SHANK1, RAPGEFL1, RDH13, CLTCL1, B9D1, TP53I11, ESCO1, MGAT3, RAB2B, NAP1L2, CBX8, NT5DC3, DOC2B, ARHGEF9, TTLL12, BRMS1L, NBR1, INHBE, RITA1, TP53TG3D, SORD, MED26, SMIM17, APLP2, TM6SF1, TTC19, RIC8B, KATNAL1, NLE1, PITPNM3, ATCAY, SLC25A45, COL6A1, FMN1, NALF2, PUS1, LYSMD4, SMIM10L2A, PSMD13, SPATA7, SUMO3, ZC3H7B, HAUS2, FLYWCH1, CPEB1, WDR76, GBF1, VPS35, SULT4A1, ANKRD29, APP, RPA1, GABRA5, HOMER2, PSPC1, LASP1, ZNF33B, SBNO1, DLG4, MMP24, BORCS5, HCCS, SHANK3, MAZ, TCF25, NTHL1, ANKS1B, ZNF493, NPTN, LTBP2, MYPOP, FASN, RUNDC3A, CNNM1, WIZ, DCAF4, SLC38A1, TNFRSF11A, RABL6, ANO5, THOC5, ACTN1, MRTFB, TMEM35A, PTPRM, GABRQ, ATP6AP2, ANKRD27, AKR1C1
Column: elife-70779-fig8-data2.xlsx-Raw_enrichment_results-Unnamed_536
Caption: of the adjusted p-value of each term. See also Figure 8—source data 1 and **Figure 8—source data 2**  Enrichment results of the genes in the consensus module (colored ‘turquoise’)

Genes (292): POLE, PRPS2, PLBD2, TLE5, CD276, TEDC1, TTC39C, C11orf87, PKD1, CALCOCO1, CD226, RPP25, ATP6V0D1, CSNK1D, PKP3, ALPK3, LRRC4C, INA, THOP1, NHSL2, PPP1R16B, CBFA2T3, KLF16, JMJD6, PTRH2, ADAMTS5, AMFR, TTC8, KCNN4, SLITRK4, DOK6, BOLA2, CACNG4, RNF26, RUNDC1, LMO7, HSFX1, AQP11, AP2B1, GABRG3, AMER1, BIRC2, TMEM179, CSNK2A1, ABCC1, C17orf75, AP3B2, MYPOP, TOMM40, VPS35, CIC, RBBP7, ORC6, KRTAP5-9, GGN, TOX4, ZDHHC13, AJM1, PRKCB, ASIC2, PARN, ZMYM3, FAAP24, HSP90B1, ANO5, DHX40, CDH24, ADAMTS10, ARHGAP36, PRDM11, CDS2, FRY, POLR3B, ZNF653, ZNF106, AFG3L2, IGHMBP2, KRTAP5-7, ZNF569, PNMA6F, ARVCF, ACE, CAPRIN2, PKP2, METTL1, AKR1C2, RAB12, ZNF382, GALNT16, OAT, RBFOX1, EPS8L1, SCARB1, PALM, ELL, MEIOB, ZNF304, SLC12A6, SYN1, GALR3, TMEM38A, PRDM4, AP1M1, TAC3, ULK3, SHANK1, ZNF132, XRCC1, CREBL2, ZFP37, SKOR1, MPZL3, CPAP, SPC24, ZFYVE1, ZSCAN1, PDE4A, PELI3, YBX2, GAL, DNAAF9, USP51, PSMD13, TMEM25, RPGRIP1L, ZDHHC22, USB1, KIF5A, MAP2K1, DDX21, FANCF, SAMD14, GDE1, FBXW9, FAM171A2, PCNT, ZNF317, NCR3LG1, SEPTIN5, ENTREP2, CHIC1, CBX4, FAM161B, SYNDIG1L, PLEKHA5, NPTX1, CCNF, CDR2, ZNF331, ADAMTS8, ASB7, DGCR2, TGFBR3L, HSD11B2, SLX9, ASPDH, SNPH, DUOX2, NSMF, PSD, WBP11, TMTC1, RND1, GAD2, DENND5B, DCLRE1A, ACR, TLCD3B, DDX55, WNT11, UBR7, RPH3AL, PKNOX2, BAIAP2, RTN2, MYO5A, CS, RANGRF, BLTP3B, FKBP1A, VAT1L, CAMKK2, KCNB1, GNA11, CD99L2, MYO5B, CASK, CCNDBP1, PLXDC1, ZSCAN5A, NEXMIF, FOXRED1, AREL1, MATK, SCYL1, PPP5C, NBR1, TXNDC11, NMRK2, DSN1, BMS1, MED31, UQCC1, TDRD12, FBXL19, TTC19, CDKN2D, RMI1, WDR24, WIPF2, CENPV, DUSP5, LIG4, SMARCA1, TRAPPC2, PRRT2, CBX8, AMIGO2, URB1, WSB2, OSBP2, KLHL33, SRP54, LYSMD2, RMC1, BFSP1, SLC68A1, GOT1, OGDHL, SCML2, FADS6, RASGRF1, MRTFB, RANGAP1, INSM1, POLR1G, KRABD5, NOB1, ZSWIM3, PTGES3, UBE2L5, CTXN1, RNF112, CACNB3, GINS3, TP53TG3D, NOG, KBTBD6, SPIN3, ALG12, HAPSTR1, NIPSNAP1, SLC7A6, ANKRD24, DNAJC24, PNPLA5, RDH13, TRIM66, MPPED1, SORD, STIP1, ERCC6, GRIN2A, ZNF208, PPEF1, CORO6, FKBP4, TIMP2, ARL4D, FMNL1, PNMA3, FGF9, SGSH, SDR9C7, ST8SIA3, ZNF711, BICD1, RTN4RL1, KLK5, SPRED3, BTBD1, EXOSC1, FHOD3, SEC23A, TEF, KREMEN2, RAB9B, XPNPEP2, USP5, UPK2, MC1R, ASMTL
Column: elife-70779-fig8-data2.xlsx-Raw_enrichment_results-Unnamed_537
Caption: of the adjusted p-value of each term. See also Figure 8—source data 1 and **Figure 8—source data 2**  Enrichment results of the genes in the consensus module (colored ‘turquoise’)

Paper: PMC9005191 (part 56 of 167)
